Paper: PMC6191714
Source: Rummagene, which extracts columns of genes from supplementary tables. Genes are given as human symbols even where the study used another organism, and not in the table's order.

Column: supp_067694.118_Supplemental_Table_S1.xlsx-Table_S1-Nearest_Ensembl
Caption: Supplemental Material
Genes (58): DYNC2H1 RPS18 DPY30 FANCB ZNF629 EIF1B ZFP30 RPS13 INSL6 CCDC154 CCDC122 STX16 TAGLN2 BRPF1 ANG PPP1R12C NACC1 ZNHIT3 PNKP SEPTIN3 POLR3E AMOT UXT TFAP2A SHF NUP153 ECM2 PRKCE SYNCRIP NTN1 MRPL14 SCAF1 COA4 MARCHF9 PEMT SLC30A6 RRAGC MPDU1 KIAA0825 DMKN PRKACA METRNL TSR2 GTPBP2 TNFRSF6B PSMG4 SLC7A5 SMAD2 REPIN1 POLA1 RPA1 POP1 RPRML PPFIA1 LARP1B POM121C FLOT2 WDR77

Column: supp_067694.118_Supplemental_Table_S1.xlsx-Table_S1-Gene_Name
Caption: Supplemental Material
Genes (58): ZFP30 NTN1 FANCB RPS13 PSMG4 CCDC154 TSR2 PEMT PPP1R12C POP1 POM121C KIAA0825 MRPL14 SLC7A5 TNFRSF6B CCDC122 TFAP2A RRAGC GTPBP2 REPIN1 TAGLN2 POLR3E SLC30A6 STX16 AMOT METRNL SMAD2 ZNHIT3 ZNF629 MPDU1 COA4 DMKN PRKCE POLA1 SCAF1 WDR77 ANG RPA1 INSL6 PRKACA RPRML DYNC2H1 UXT SHF RPS18 PPFIA1 AKAP6 BRPF1 PNKP SYNCRIP LARP1B ECM2 NACC1 FLOT2 ZPR1 DPY30 EIF1B NUP153
